Paper: PMC3969750
Gene lists read by software from the paper's tables and supplementary files (Rummagene). Names were converted to human gene symbols, whatever the organism studied; row order is not kept.

Column: NIHMS57001-supplement-1.pdf-18-Extract
Caption: severe periodontal disease from the medieval monastic site of Dalheim, Germany (ca. 950-1200 CE) (**Supplementary Fig. 1**)
Genes (11): RPS16, RPS17, RPS18, RPS19, RPS20, RPS21, RPS23, RPS24, RPS25, RPS26, RPS27

Column: NIHMS57001-supplement-1.pdf-27-Gene
Caption: severe periodontal disease from the medieval monastic site of Dalheim, Germany (ca. 950-1200 CE) (**Supplementary Fig. 1**)
Genes (11): ALB, COL1A1, COL1A2, KRT1, KRT10, KRT13, KRT14, KRT2, KRT5, KRT78, KRT9
